Gene lists read by software from the paper's tables and supplementary files (Rummagene). Names were converted to human gene symbols, whatever the organism studied; row order is not kept.

Genes (35): PMS2 BRIP1 BAP1 MSH6 CDH1 DICER1 ABRAXAS1 FH CDKN2A PTEN BLM RET MUTYH MLH1 EGFR RAD51D RAD51B BRCA2 ATM RAD51C PALB2 BMPR1A NBN MRE11 RAD51 RAD50 APC TP53 SDHA STK11 KRAS EPCAM NF1 BARD1 BRCA1
Column: nihms-1525468.pdf-5-GENE; nihms-1525468.nxml--GENE
Caption: as P/LP. We tabulated pathogenic variant burden by genes and compared them against ClinVar (**Table 3**)  Comparison of PathoMAN P/LP burden vs ClinVar P/LP burden for ExAC (noTCGA) variants by cancer susceptibility genesBLMTP53ATMBRCA2BARD1SDHAMLH1EGFRRAD51BPALB2RAD50PMS2CDH1MRE11AEPCAMBRCA1NF1PTENSTK11KRASMUTYHBRIP1RAD51CFHRETBMPR1AFAM175ARAD51MSH6NBNRAD51DAPCCDKN2ADICER1BAP1

Genes (19): FH BLM BRCA2 CDK4 APC BARD1 BRCA1 CDKN2A EGFR ATM BRIP1 ABRAXAS1 CHEK2 EPCAM CDH1 BMPR1A BAP1 ALK DICER1
Column: NIHMS1525468-supplement-Large_Excel_File.xlsx-Table_S3-Table_S3_List_of_established_and_putative_cancer_risk_genes_commonly_tested_in_clinical_labs
Caption: VUS variants and the GeneDx dataset 1,512 B/LB, 633 P/LP and 1,369 VUS variants (**Table S1**)

Genes (19): MUTYH MET MITF FLCN MEN1 HRAS MSH6 NBN GREM1 JAK2 KIT NF2 KRAS MSH2 MLH1 MRE11 NF1 MAX GATA2
Column: NIHMS1525468-supplement-Large_Excel_File.xlsx-Table_S3-Unnamed_1
Caption: VUS variants and the GeneDx dataset 1,512 B/LB, 633 P/LP and 1,369 VUS variants (**Table S1**)

Genes (19): RAD51 RUNX1 RAD50 RAD51D PTEN RAD51C RAD51B RET PALB2 POLE RB1 RECQL4 PTCH1 PMS2 SDHA NRAS PHOX2B PAX5 PDGFRA
Column: NIHMS1525468-supplement-Large_Excel_File.xlsx-Table_S3-Unnamed_2
Caption: VUS variants and the GeneDx dataset 1,512 B/LB, 633 P/LP and 1,369 VUS variants (**Table S1**)

Genes (19): WT1 TMEM127 VHL TGFBR2 SMAD4 TP53 SDHAF2 SUFU SMARCA4 SDHC STK11 SMARCB1 SDHB SDHD TGFBR1 TSC2 TSC1 TERT SMAD3
Column: NIHMS1525468-supplement-Large_Excel_File.xlsx-Table_S3-Unnamed_3
Caption: VUS variants and the GeneDx dataset 1,512 B/LB, 633 P/LP and 1,369 VUS variants (**Table S1**)

Genes (27): RET SDHAF2 VHL TSC1 PTEN SMAD4 TP53 MLH1 SMAD3 MUTYH RB1 NF2 TGFBR1 APC TGFBR2 SDHB SDHC MSH6 SDHD STK11 TSC2 BRCA2 MEN1 BRCA1 PMS2 BMPR1A MSH2
Column: NIHMS1525468-supplement-Large_Excel_File.xlsx-Table_S5-Table_S5_Distribution_of_clinical_assertions_by_gene_penetrance_from_the_test_dataset; NIHMS1525468-supplement-Large_Excel_File.xlsx-Table_S6-Unnamed_5; NIHMS1525468-supplement-Large_Excel_File.xlsx-Table_S6-Unnamed_23; NIHMS1525468-supplement-Large_Excel_File.xlsx-Table_S6-Unnamed_24
Caption: VUS variants and the GeneDx dataset 1,512 B/LB, 633 P/LP and 1,369 VUS variants (**Table S1**)

Genes (55): BRCA2 SMAD3 BARD1 PALB2 RET DDB2 RUNX1 RAD51D FANCI SH2B3 SDHB BRIP1 ABRAXAS1 FANCL MSH6 RAD50 BAP1 FH FANCA FANCD2 CDH1 ERCC3 VHL NF1 CDKN2A BRCA1 PTCH1 KRAS MEN1 TERT BLM NRAS CHEK2 MITF SDHA RB1 ERCC2 NBN RECQL4 MRE11 PMS2 MLH1 NF2 ERCC5 ATM ALK NOP10 WRN MSH2 FANCM RAD51C APC MUTYH TP53 FANCC
Column: NIHMS1525468-supplement-Large_Excel_File.xlsx-Table_S7-Unnamed_8
Caption: VUS variants and the GeneDx dataset 1,512 B/LB, 633 P/LP and 1,369 VUS variants (**Table S1**)

Genes (42): BARD1 ALK CDKN2A PALB2 MRE11 NRAS MLH1 SDHA BLM NBN SDHB RAD51D MEN1 CHEK2 MSH2 PTCH1 MITF RET RB1 RAD50 PMS2 ATM KRAS SMAD3 BRCA2 MSH6 APC VHL NF1 FH RUNX1 BAP1 TP53 ABRAXAS1 CDH1 RAD51C NF2 MUTYH BRCA1 BRIP1 RECQL4 TERT
Column: NIHMS1525468-supplement-Large_Excel_File.xlsx-Table_S7-Unnamed_9
Caption: VUS variants and the GeneDx dataset 1,512 B/LB, 633 P/LP and 1,369 VUS variants (**Table S1**)

Genes (16): SMAD3 NF2 SDHB PMS2 APC MLH1 BRCA1 MSH6 MEN1 RB1 MSH2 VHL RET MUTYH TP53 BRCA2
Column: NIHMS1525468-supplement-Large_Excel_File.xlsx-Table_S7-Unnamed_10
Caption: VUS variants and the GeneDx dataset 1,512 B/LB, 633 P/LP and 1,369 VUS variants (**Table S1**)

Genes (50): ERCC2 MRE11 SDHA RAD50 PMS2 MEN1 MSH2 RECQL4 MITF MLH1 KRAS RET MSH6 NOP10 NBN MUTYH PALB2 VHL APC RAD51D WRN BAP1 ATM BRCA1 FH CDKN2A BLM ERCC5 NF2 FANCC TERT RB1 RUNX1 ERCC3 PTCH1 BRCA2 ALK NRAS SDHB BARD1 FANCM CDH1 NF1 FANCI TP53 BRIP1 SMAD3 CHEK2 FANCA RAD51C
Column: NIHMS1525468-supplement-Large_Excel_File.xlsx-Table_S7-Unnamed_102
Caption: VUS variants and the GeneDx dataset 1,512 B/LB, 633 P/LP and 1,369 VUS variants (**Table S1**)

Paper: PMC6703969
